Paper: PMC12318345 (part 2 of 2)
Source: Rummagene, which extracts columns of genes from supplementary tables. Genes are given as human symbols even where the study used another organism, and not in the table's order.

Column: mmc2.xlsx-Sheet_1-ENSG
Genes (2139): AADAC, ABCA10, ABCA12, ABCA13, ABCA3, ABCA9, ABCB1, ABCB11, ABCB4, ABCC10, ABCC11, ABCC2, ABCC3, ABCC9, ABCD2, ABCG4, ABHD4, ABL2, ABT1, ACADS, ACAN, ACD, ACE, ACE2, ACLY, ACOX1, ACP3, ACTB, ACTBL2, ACTN1, ACTR3C, ACVR1B, ACYP2, ADA2, ADAM11, ADAM19, ADAM21, ADAM22, ADAMTS10, ADAMTS13, ADAMTS18, ADAMTS2, ADAMTS5, ADAMTS6, ADAMTS9, ADARB1, ADCK1, ADCY8, ADGRE1, ADGRE2, ADGRF3, ADGRG1, ADGRG3, ADGRG4, ADGRL2, ADGRL3, ADGRL4, ADGRV1, ADH6, ADIPOR1, AFAP1L2, AFDN, AFF3, AGBL2, AGBL4, AGMO, AGO1, AGO3, AGPS, AHNAK, AHNAK2, AKAP12, AKAP17A, AKAP3, AKAP6, AKR1A1, AKTIP, ALAS2, ALDH18A1, ALDH1A2, ALDH6A1, ALG10, ALG14, ALOXE3, ALPK2, ALPK3, AMBRA1, AMER1, AMOT, AMOTL2, AMPH, AMY2B, ANGPT1, ANGPTL5, ANK1, ANK2, ANK3, ANKFN1, ANKFY1, ANKHD1, ANKLE2, ANKRD11, ANKRD12, ANKRD13D, ANKRD17, ANKRD2, ANKRD30B, ANKRD33B, ANKRD35, ANKS1B, ANKS6, ANO1, ANO2, ANO4, ANO7, AOC1, AOC2, AOC3, AP1M1, AP2M1, AP5M1, APC2, APOB, APOBEC3F, APP, APPBP2, AQR, AR, AREL1, ARHGAP17, ARHGAP20, ARHGAP22, ARHGAP25, ARHGAP33, ARHGAP4, ARHGAP9, ARHGEF12, ARHGEF18, ARHGEF26, ARHGEF9, ARID1A, ARID1B, ARL1, ARMCX5, ARNT, ARNT2, ARRB2, ARRDC2, ARSD, ARSG, ASAH2, ASB14, ASB4, ASB5, ASCC2, ASPHD2, ASPM, ASTN1, ASXL1, ASXL2, ATAD5, ATF7IP, ATG16L1, ATM, ATOSA, ATP10B, ATP12A, ATP13A4, ATP1A3, ATP2A1, ATP2B1, ATP6AP2, ATP6V1B1, ATP8A1, ATP8B2, ATR, ATXN10, AUP1, AUTS2, AVPR2, B3GALNT2, B3GALT2, B3GALT4, B4GALNT4, B4GALT1, BAAT, BAP1, BARD1, BARHL2, BAZ1B, BAZ2A, BBOF1, BBS2, BCL2L11, BCLAF1, BCOR, BCORL1, BEND3, BGN, BHLHE40, BIRC2, BIRC6, BIRC7, BLNK, BLTP1, BLTP2, BMP5, BMPER, BMPR1A, BMPR1B, BPNT2, BPTF, BRAF, BRCA1, BRCA2, BRD9, BRIP1, BRWD1, BRWD3, BTBD3, BTG4, BTN2A1, BTN2A2, BTNL8, C10orf67, C11orf24, C14orf39, C19orf44, C19orf47, C19orf53, C2, C2CD2, C2CD3, C2orf78, C3AR1, C4A, C5, C6orf89, C7, C8orf34, CABIN1, CABP1, CACNA1A, CACNA1B, CACNA1C, CACNA1E, CACNA1G, CACNA2D1, CACNA2D3, CACNA2D4, CADPS, CALB1, CALCR, CALM2, CALM3, CAMK1, CAMK2D, CAMKK2, CAMSAP2, CAMTA1, CAMTA2, CANT1, CAP2, CAPZA1, CARD10, CARMIL2, CASP2, CASR, CASS4, CASZ1, CATSPERB, CATSPERE, CATSPERG, CBARP, CBX1, CBX4, CC2D1B, CCDC141, CCDC149, CCDC17, CCDC191, CCDC22, CCDC61, CCDC62, CCDC88C, CCHCR1, CCNB3, CCNI2, CCR1, CCR5, CD163L1, CD22, CD244, CD44, CDC123, CDC14B, CDC42SE1, CDCA5, CDCP1, CDH10, CDH11, CDH12, CDH18, CDH24, CDH3, CDH7, CDHR1, CDK4, CDKL5, CDKN2C, CDYL2, CEBPA, CEBPZ, CEMIP2, CENPE, CENPF, CEP104, CEP135, CEP164, CEP290, CERKL, CERS3, CERS5, CES3, CFAP251, CFAP43, CFAP47, CFAP52, CFAP54, CFAP91, CFB, CFH, CHAF1A, CHAMP1, CHD4, CHD5, CHD6, CHD7, CHIT1, CHKA, CHL1, CHML, CHMP4C, CHPF, CHRM3, CHRNA10, CHRNA3, CHRNB2, CHST13, CHST4, CHST5, CIAO1, CKAP5, CLCA2, CLCN5, CLDN4, CLIP4, CLN6, CLVS1, CMBL, CNBD1, CNGB3, CNKSR2, CNOT1, CNOT2, CNOT6L, CNOT9, CNR1, CNRIP1, CNTNAP2, CNTNAP3, COA6, COG2, COG4, COG7, COL11A1, COL12A1, COL14A1, COL15A1, COL18A1, COL1A1, COL1A2, COL21A1, COL3A1, COL4A2, COL4A3, COL4A4, COL4A6, COL5A2, COL5A3, COL6A1, COL6A3, COL6A6, COL7A1, COLGALT1, COMMD3, COMMD4, COPA, COQ3, CORIN, CPB1, CPE, CPEB2, CPED1, CPNE8, CPOX, CPS1, CPSF2, CPT1A, CRACDL, CRYBG1, CSE1L, CSF1, CSMD1, CSMD2, CSNK1G1, CSPG4, CTH, CTNNB1, CTNND1, CTNS, CTSA, CTSS, CUBN, CUL4B, CUL7, CUX1, CWF19L2, CX3CL1, CXXC1, CYB5R5, CYLD, CYP24A1, CYP2F1, CYP2W1, CYP3A4, CYP3A5, CYP3A7, CYP4B1, CYP8B1, DAB2IP, DACT3, DAG1, DAGLA, DALRD3, DARS1, DBH, DBNDD1, DCAF12, DCAF5, DCAF8L1, DCDC2, DCHS1, DCHS2, DCLK1, DCLK3, DCT, DCX, DDA1, DDHD1, DDX11, DDX19B, DDX28, DDX3Y, DDX60, DDX60L, DEAF1, DENND3, DENND4A, DENND4B, DENND5B, DEPDC5, DESI2, DGCR2, DGKD, DGKH, DGKI, DHFR, DHX29, DHX33, DHX36, DIP2B, DIS3L, DISC1, DISP1, DKK2, DLC1, DLEC1, DLG2, DLG3, DLGAP1, DLL1, DMBT1, DMRT2, DMXL2, DNAAF2, DNAAF8, DNAH10, DNAH14, DNAH17, DNAH2, DNAH3, DNAH5, DNAH6, DNAH7, DNAH8, DNAH9, DNAI1, DNAI7, DNAJC13, DNAJC6, DNASE1L1, DNER, DNHD1, DNM2, DNM3, DNMBP, DOCK4, DOCK7, DOCK8, DOLPP1, DONSON, DOP1A, DPF1, DPH6, DPP6, DPYD, DPYS, DPYSL2, DR1, DRAP1, DRC7, DRC8, DRP2, DSC1, DSCAM, DSE, DSG2, DSP, DST, DTWD1, DUOX2, DUSP19, DYNC1H1, DYNC1LI1, DYSF, DZIP3, E4F1, EBNA1BP2, ECEL1, ECI1, EDA, EDC3, EDNRB, EEF1A1, EFCAB5, EFS, EGF, EGFLAM, EHD1, EIF2AK3, EIF2D, EIF3K, EIF3L, EIF4ENIF1, EIF4G1, EIF4G3, ELAPOR1, ELAVL4, ELF4, ELFN2, ELL2, ELMOD2, ELOB, EMB, EMC1, EME1, EMILIN1, EML2, ENAM, ENGASE, ENKUR, ENPEP, ENTPD1, ENTPD4, ENTPD6, ENTPD7, ENTREP1, EPB41, EPB41L1, EPC1, EPHA4, EPHB1, EPHB3, EPM2A, EPRS1, ERBB4, ERBIN, ERC1, ERCC3, ERCC5, ERCC6L, ERI1, ERICH3, ERLEC1, ERMN, ERP44, ESPN, ESRRA, ESYT1, ESYT3, EVA1C, EVC2, EVI5, EVPL, EXOC2, EXOC3, F8, FAABTP, FAAH, FAAH2, FADS3, FAF1, FAF2, FAHD1, FAHD2B, FAM107B, FAM120B, FAM184A, FAM186A, FAM187A, FAM20B, FAM227A, FAM227B, FAM234B, FAP, FASN, FASTKD5, FAT1, FAT2, FAT3, FAT4, FBN2, FBN3, FBRS, FBXO31, FBXO32, FBXO39, FBXO41, FBXO42, FCGBP, FCHO1, FDX2, FERMT1, FFAR3, FGD2, FGD6, FGF12, FGF7, FGFR3, FGFR4, FHIP1B, FHOD1, FHOD3, FIBIN, FIGN, FIRRM, FKBP5, FKRP, FLG, FLG2, FLII, FLNB, FLNC, FLRT2, FLT1, FLT3LG, FLT4, FMO4, FN3K, FOCAD, FOXC1, FOXD4, FOXK1, FPGT-TNNI3K, FRAT2, FREM1, FREM2, FRG1, FRMD4A, FRMPD3, FRMPD4, FRRS1, FRY, FSAF1, FSIP2, FST, FSTL5, FUBP3, FUT3, FYB1, FYCO1, FZD1, GAA, GAB2, GAB3, GABRA2, GABRG3, GADL1, GAK, GALNTL6, GAS2L2, GAS6, GBF1, GBP4, GBP7, GCC1, GCN1, GDAP1, GDF5, GDF9, GDI2, GDPD5, GEMIN4, GFUS, GIGYF1, GJB3, GLCE, GLDN, GLG1, GLI2, GLIPR1, GLRB, GLS, GLYR1, GMPPB, GNAI2, GNAL, GNL3L, GNPTAB, GOLGA2, GOLGA3, GOLGA4, GOLGA8R, GON4L, GOSR1, GPATCH8, GPC4, GPC5, GPCPD1, GPD2, GPM6A, GPR137C, GPR19, GPR82, GPR83, GPR87, GPRASP1, GPRIN1, GPRIN3, GRAMD4, GRB10, GRB7, GRHL2, GRIA2, GRID1, GRIK2, GRIN3B, GRIP1, GRIP2, GRM1, GRM5, GRM8, GRPR, GRTP1, GTPBP3, GUCY1A1, GUCY2C, GYPE, GYS1, H2BC7, HACL2, HAP1, HAPLN3, HAPSTR1, HASPIN, HCN1, HDAC4, HDAC5, HDAC9, HDGF, HDX, HECTD1, HECW1, HEG1, HELLS, HELZ2, HEPACAM2, HERC4, HFM1, HINFP, HIVEP1, HIVEP3, HLA-A, HLA-DQA1, HLA-DRB1, HLCS, HMCN1, HMGCR, HNRNPCL1, HNRNPL, HOXA7, HOXD10, HPCA, HS3ST4, HS6ST1, HSD17B14, HSF4, HSP90AB1, HSPA4, HSPA4L, HSPBAP1, HTR1F, HTR4, HTT, HYDIN, ICA1, ICAM3, ICE1, ICE2, ID2, IFNLR1, IFT56, IFT80, IGFN1, IGSF1, IGSF10, IGSF3, IL12A, IL12RB2, IL16, IL1R1, IL24, IL37, IL4R, IL7R, IMMP2L, IMPA1, IMPDH2, IMPG1, IMPG2, INHBB, INO80D, INO80E, INPP5B, INPP5K, INSC, INSYN2B, INTS14, INTS2, INTS7, INTS8, INVS, IP6K2, IPO13, IPO9, IQCH, IRAG2, IRF9, ISLR2, ITGA11, ITGA2, ITGA4, ITGA5, ITGAL, ITGAM, ITGAV, ITGB1BP1, ITGB2, ITGB3, ITIH5, ITK, ITM2B, ITPR2, ITSN2, JAG1, JAKMIP2, JCAD, JPH1, JRKL, KALRN, KANK2, KANSL1L, KAT8, KATNA1, KATNIP, KBTBD2, KCNB2, KCND2, KCNH5, KCNJ11, KCNJ15, KCNJ3, KCNQ3, KCNS1, KCNT2, KCNU1, KCP, KCTD16, KCTD18, KDM3B, KDM4A, KDM5A, KDM6B, KDR, KHDRBS3, KHK, KHNYN, KIAA1549, KIDINS220, KIF13A, KIF19, KIF1A, KIF1B, KIF20B, KIF26B, KIF27, KIF3B, KIF5A, KIF5C, KLF13, KLF17, KLF3, KLHL13, KLHL15, KLHL17, KLHL25, KLHL26, KLK11, KMT2A, KMT2D, KNDC1, KNSTRN, KPNA2, KPNA5, KRT15, KRT23, KRT40, KRT8, KRT80, KY, L1CAM, L3MBTL1, L3MBTL3, LAMA1, LAMA3, LAMA4, LAMA5, LAMB2, LARP1B, LARS1, LATS2, LCLAT1, LCTL, LDAH, LDB3, LDHAL6B, LEKR1, LEMD2, LGALS9, LGSN, LIFR, LIG1, LIMCH1, LIMD1, LINGO4, LINS1, LMBR1L, LMF1, LMLN, LMOD2, LMTK2, LOC400499, LONRF2, LONRF3, LOXL3, LPAR1, LPAR6, LPCAT4, LPIN3, LRBA, LRCH1, LRCH2, LRFN5, LRGUK, LRIG1, LRIG3, LRP1B, LRP2, LRP3, LRP4, LRPPRC, LRRC37A3, LRRC4C, LRRC66, LRRIQ1, LRRIQ3, LRRK1, LRTM3, LSM8, LTB4R2, LTBP2, LTF, LUC7L, LVRN, LY75, LYSMD2, MAB21L1, MAB21L2, MACF1, MAGEA3, MAGEB16, MAGEB6, MAGEC1, MAGEC2, MAGED2, MAGI1, MAGI2, MAGOHB, MAK, MALL, MAMLD1, MAN1A1, MAN2A2, MAN2B1, MAN2B2, MANEA, MAP1S, MAP2K1, MAP2K3, MAP3K10, MAP3K13, MAP3K2, MAP3K21, MAP3K4, MAP3K9, MAPK1IP1L, MAPT, MARCHF10, MASP1, MAST4, MAT2B, MATCAP1, MATN2, MAZ, MBD5, MBOAT4, MCCC1, MCF2L2, MCIDAS, MCM2, MCMBP, MDC1, MDN1, ME1, MECP2, MED12, MED12L, MED13, MED15, MED9, MEF2D, MEGF11, MEIOC, MEIS1, MERTK, METTL13, METTL22, METTL8, MEX3C, MFAP3L, MFF, MFN2, MFSD6, MGA, MGAM, MGAT3, MIA2, MIB2, MID1, MIDN, MIF4GD, MISO1, MISP, MKI67, MKRN3, MLC1, MLH1, MLLT1, MME, MMP1, MMP14, MMRN1, MNS1, MOB3C, MOCS1, MOG, MON2, MORC4, MPDZ, MPHOSPH9, MPP7, MROH2A, MRPL11, MRPS22, MRPS27, MRPS9, MRS2, MS4A6E, MSMO1, MSN, MST1R, MTIF2, MTMR11, MTPAP, MTRF1, MTUS1, MTUS2, MUC12, MUC16, MUC17, MUC2, MUC21, MUC3A, MUC4, MUC6, MXD1, MXRA5, MYBL2, MYH11, MYH13, MYH2, MYH4, MYH6, MYH7, MYH7B, MYH9, MYL6B, MYLK, MYO10, MYO15A, MYO18B, MYO3A, MYO3B, MYO5B, MYO5C, MYO7A, MYO9A, MYOCD, MYORG, MYPN, MYPOP, NAA25, NAAA, NAALADL2, NAIF1, NALCN, NANS, NAP1L2, NARS1, NAV2, NBAS, NBEA, NBR1, NCAPH, NCF2, NCKAP5, NCOA2, NCOA6, NCOR1, NCOR2, NDC80, NEB, NEBL, NECTIN4, NEK11, NEK4, NEK8, NEO1, NF1, NFAT5, NFATC1, NFATC2IP, NFATC4, NFE2L1, NFIA, NFIB, NFKB1, NFYC, NID1, NID2, NIP7, NIPAL1, NIPBL, NLGN1, NLRP11, NLRP3, NLRP4, NLRP9, NME2, NOC4L, NOD1, NOD2, NOTCH1, NOTCH2, NOX4, NPAP1, NPC1L1, NR5A2, NRBP2, NRCAM, NRDE2, NRG3, NRN1L, NRP1, NRXN2, NSD1, NSG2, NSMCE4A, NSUN7, NT5C, NT5C1B, NT5DC3, NTRK3, NUAK2, NUBP1, NUDT13, NUP188, NUP205, NUP214, NXF3, NYAP1, NYNRIN, OAS1, OAS2, OAS3, OBSCN, OLR1, OR14I1, OR1C1, OR2A14, OR2L13, OR2W3, OR6P1, OR8A1, OR9G1, ORC4, OSBPL10, OSER1, OSMR, OTOG, OTUD5, OTULINL, OTX1, OVCH1, OXGR1, P2RY14, P3H2, PA2G4, PABIR3, PABPC1, PADI1, PAFAH2, PAK5, PALB2, PALLD, PANK4, PAPLN, PAPPA2, PAQR4, PARD3, PARD3B, PARG, PARN, PARP9, PARPBP, PARVB, PATJ, PBX2, PCARE, PCCB, PCDH1, PCDH18, PCDH9, PCDHA10, PCDHA4, PCDHAC2, PCDHB11, PCDHB12, PCDHB3, PCDHB5, PCDHB7, PCDHGA1, PCDHGA11, PCDHGA2, PCDHGA4, PCDHGA9, PCDHGB1, PCDHGC3, PCED1B, PCLO, PCNX1, PDCD2L, PDE10A, PDE1C, PDE3B, PDE4A, PDE4DIP, PDE7B, PDGFB, PDGFC, PDGFD, PDIA4, PDPR, PDSS2, PDZD2, PEG10, PELP1, PEX14, PFAS, PFKFB3, PFN1, PGAP2, PGM5, PGR, PHC3, PHF11, PHF21A, PHKB, PHLDB2, PHLPP2, PHOSPHO2, PHTF2, PHYKPL, PI4KA, PI4KB, PIBF1, PIEZO2, PIGK, PIGU, PIH1D2, PIK3AP1, PIK3C2B, PIK3CA, PIK3CB, PIK3CG, PIK3R1, PIK3R5, PIM3, PIP5K1B, PITPNM2, PITRM1, PIWIL3, PKD1L1, PKN1, PKN2, PKN3, PKP1, PLA1A, PLA2G15, PLA2G6, PLCB1, PLCB2, PLCB4, PLCH2, PLCL1, PLD2, PLEKHH3, PLEKHM1, PLEKHN1, PLK4, PLS3, PLXNA3, PLXNA4, PLXNB2, PLXNC1, PMFBP1, PML, PMS2, PNPLA1, PNPLA6, PODN, POLH, POLK, POLR1A, POLR2A, POLR3E, POM121, POR, POT1, POTEM, PPCS, PPIG, PPIL2, PPIP5K1, PPM1D, PPM1E, PPM1F, PPP1R12B, PPP1R1C, PPP1R26, PPP2R5B, PPP3CA, PPP4R3B, PPP4R4, PPP6C, PPRC1, PRAMEF1, PRDM12, PRDM13, PRKCB, PRKDC, PRKG1, PRKN, PRMT1, PRMT9, PROSER1, PRPF18, PRPF40A, PRR11, PRR5L, PRRC2C, PRSS12, PRSS35, PRSS8, PRTG, PRUNE2, PSD3, PSD4, PSG4, PSG8, PSMC2, PSMD1, PSMD13, PSMD14, PSME4, PTBP1, PTCD1, PTCH2, PTCHD1, PTGFR, PTH1R, PTPN22, PTPRB, PTPRG, PTPRM, PTPRN, PTPRN2, PWP2, PXK, PYGO2, PYHIN1, PYROXD2, PZP, QRICH2, QSOX2, RAB11FIP5, RAB1B, RAB30, RABGGTA, RAC1, RAD51AP1, RAD9A, RAG1, RAI2, RALGAPA1, RALGPS2, RANBP1, RANBP3, RANBP3L, RAPGEF5, RAPH1, RASGEF1A, RASGRP1, RASL12, RASSF1, RB1, RBFOX1, RBM12, RBM14, RBM25, RBM41, RBMX, RBPJ, RC3H1, RECQL5, RELCH, RELN, RERE, RETSAT, REV3L, RFPL2, RFTN1, RFX1, RFX6, RGP1, RGPD4, RHBDL1, RHBDL3, RHOA, RHOBTB2, RHOC, RIMS2, RIN3, RIPK1, RIPOR2, RIPPLY3, RLF, RMI2, RNF10, RNF11, RNF115, RNF212, RNF212B, RNF217, RNF220, RNF4, RNPEP, ROBO2, ROS1, RP1, RP1L1, RPAP1, RPGRIP1, RPL14, RPL22, RPL7, RPS27A, RPS29, RPS6, RPS6KA3, RPS6KA6, RPS6KL1, RPUSD3, RREB1, RRN3, RSBN1, RSL1D1, RSPH9, RTL1, RTL5, RTL9, RTN3, RTN4IP1, RUBCN, RUNDC3B, RXFP1, RXRA, RYR1, RYR2, RYR3, S100A10, S100A11, SACK1B, SACK1C, SAG, SALL1, SAMD4B, SAMD9L, SAP130, SATB1, SAXO6, SBF1, SCAF4, SCAF8, SCARA3, SCARA5, SCARB1, SCD5, SCG3, SCHIP1, SCMH1, SCML4, SCN10A, SCN11A, SCN2A, SCN4A, SCN5A, SCN7A, SCN8A, SCN9A, SCRIB, SCRN3, SCYL1, SCYL3, SDF4, SDK1, SDSL, SEC14L5, SEC16A, SEC24A, SEC31A, SEC31B, SEC63, SECISBP2L, SEL1L3, SEMA3G, SEMA5A, SEMA6B, SEMA6D, SENP7, SEPHS1, SERPINF2, SETBP1, SETD1B, SEZ6L2, SF3B6, SGF29, SGO2, SH2D2A, SH3BP4, SH3RF2, SH3TC1, SHANK3, SHC2, SHD, SHH, SHROOM3, SHROOM4, SIDT1, SIGLEC1, SIGLEC10, SIK3, SIL1, SIN3A, SIPA1L1, SIRPB1, SIVA1, SKIC2, SKIC3, SLAMF9, SLC12A8, SLC15A2, SLC16A10, SLC16A7, SLC17A7, SLC1A2, SLC20A1, SLC20A2, SLC24A1, SLC25A28, SLC26A7, SLC26A9, SLC27A5, SLC2A14, SLC2A9, SLC30A8, SLC33A1, SLC35D1, SLC36A4, SLC38A1, SLC38A5, SLC39A10, SLC3A2, SLC40A1, SLC44A1, SLC45A1, SLC45A4, SLC46A1, SLC49A4, SLC4A10, SLC4A2, SLC4A4, SLC4A5, SLC4A7, SLC4A8, SLC5A10, SLC5A8, SLC6A16, SLC6A19, SLC6A20, SLC6A4, SLC7A2, SLC8A1, SLC8A2, SLC9A2, SLC9A7, SLC9C2, SLCO1A2, SLFN11, SLFN12L, SLITRK1, SLTM, SMARCA1, SMARCA4, SMARCAD1, SMARCD2, SMARCD3, SMC1B, SMC5, SMOC1, SMOX, SMPD1, SMUG1, SMYD1, SNRPN, SNTB1, SNX13, SNX17, SNX24, SOCS5, SORBS2, SORCS2, SP100, SP140, SP4, SPAG4, SPAG6, SPARCL1, SPATA12, SPATA18, SPATA20, SPATA21, SPATA31H1, SPATA32, SPATA6L, SPATA7, SPATC1, SPATS2L, SPDYE1, SPEG, SPIDR, SPIN2A, SPINT1, SPMAP2L, SPNS1, SPOP, SPRY4, SPTA1, SPTB, SRD5A3, SREBF1, SRRM2, SSPN, ST6GALNAC5, ST8SIA4, STAB2, STAC3, STAG1, STARD8, STAT3, STAT5B, STAU1, STC1, STIL, STK31, STK36, STKLD1, STON1-GTF2A1L, STOX1, STPG2, STRADA, STXBP2, STXBP4, STXBP5L, SUGP2, SUMF1, SUMF2, SUMO3, SUPT5H, SUPT6H, SUSD2, SVEP1, SVOPL, SWAP70, SWI5, SWT1, SYNE1, SYNJ1, SYT1, SYT12, SYT16, SYT7, SYTL2, SYTL5, SZT2, TAF1, TAF1C, TAF1L, TAF2, TAF3, TAF5, TAMM41, TANC1, TARBP1, TARS2, TAS1R3, TAS2R43, TASOR2, TATDN2, TBC1D1, TBC1D10C, TBC1D14, TBC1D15, TBC1D32, TBC1D4, TBCD, TBCK, TBL1X, TBP, TBX15, TBX18, TCAIM, TCEA3, TCF19, TCF3, TCF4, TCHH, TCN1, TCP1, TECRL, TEK, TENM1, TENM3, TENT4B, TEP1, TESK1, TET2, TET3, TEX15, TF, TFAP4, TFEC, TG, TGFB1I1, TGFBR2, TGIF1, TGM1, THAP9, THOC2, THRA, THRB, THSD7A, THSD7B, THY1, TIAM1, TICRR, TIFA, TIGD3, TIGIT, TIPE2, TJP1, TK2, TLCD3B, TLE4, TLK1, TLR1, TLR3, TLR4, TLR6, TM6SF1, TM9SF2, TMA16, TMC1, TMC3, TMC5, TMCO4, TMEM108, TMEM115, TMEM127, TMEM131, TMEM161B, TMEM181, TMEM186, TMEM200A, TMEM200C, TMEM215, TMEM237, TMEM255B, TMEM37, TMEM39A, TMEM62, TMEM63A, TMEM63B, TMEM68, TMEM94, TMEM97, TMPRSS13, TMPRSS6, TNC, TNFSF4, TNIK, TNK2, TNR, TNS1, TNS2, TNS3, TNS4, TOE1, TOMM40L, TONSL, TOPBP1, TOR3A, TOX2, TP53, TP53I11, TP63, TPP2, TPSD1, TPST1, TPTE, TPTE2, TRAPPC4, TRAPPC8, TRIM34, TRIM6, TRIM8, TRIML2, TRIOBP, TRIP10, TRIP11, TRIP12, TRIP13, TRIR, TRMT13, TRPM1, TRPM2, TRPM8, TRPT1, TSEN2, TSHR, TSHZ3, TSKU, TSNARE1, TSPAN10, TSPAN12, TSPEAR, TTBK2, TTC16, TTC21B, TTC28, TTC38, TTC7A, TTC7B, TTF1, TTF2, TTLL5, TTN, TUBB2A, TUBE1, TULP1, TUT4, TWF1, TXNIP, TXNRD3, TYMS, TYW1, UBA6, UBE2D3, UBE3A, UBE4A, UBE4B, UBR1, UBR4, UFD1, UGGT2, UGT2B7, UGT8, ULK3, ULK4, UMODL1, UNC13C, UNC13D, UNC5A, UNC5C, UNC79, UPK1B, UQCC1, UQCR11, USF1, USF3, USH2A, USO1, USP14, USP19, USP20, USP24, USP25, USP28, USP31, USP32, USP33, USP34, USP38, USP42, USP8, USP9X, USP9Y, VANGL2, VARS1, VARS2, VCAN, VCL, VDR, VIL1, VIPR2, VPS13B, VPS13D, VPS26C, VPS33A, VPS37A, VSTM2L, VSTM4, VWA2, VWA5A, VWA7, VWA8, VWCE, VWDE, WASF2, WDFY3, WDPCP, WDR1, WDR17, WDR31, WDR49, WDR59, WDR64, WDR72, WDR87, WFDC5, WHR1, WIZ, WNK3, WNT2B, WWOX, WWP1, WWP2, WWTR1, XDH, XIRP1, XIRP2, XKR7, XPO7, XYLT1, YARS1, YBX2, YIF1B, YLPM1, YTHDC1, ZBBX, ZBTB11, ZBTB2, ZBTB7B, ZBTB9, ZC3H13, ZC3HC1, ZC4H2, ZDHHC13, ZDHHC7, ZFAND2A, ZFHX4, ZFP36L1, ZFPM2, ZFYVE19, ZFYVE28, ZIK1, ZMIZ1, ZMIZ2, ZMYM2, ZMYM5, ZMYM6, ZMYND8, ZNF101, ZNF132, ZNF135, ZNF136, ZNF169, ZNF18, ZNF19, ZNF208, ZNF227, ZNF234, ZNF257, ZNF274, ZNF277, ZNF280D, ZNF318, ZNF320, ZNF334, ZNF341, ZNF354A, ZNF395, ZNF423, ZNF44, ZNF451, ZNF461, ZNF462, ZNF469, ZNF502, ZNF517, ZNF521, ZNF526, ZNF564, ZNF569, ZNF585B, ZNF586, ZNF607, ZNF618, ZNF619, ZNF627, ZNF628, ZNF681, ZNF707, ZNF716, ZNF717, ZNF724, ZNF736, ZNF77, ZNF783, ZNF784, ZNF79, ZNF804A, ZNF827, ZNF841, ZNF875, ZNF880, ZNFX1, ZNG1A, ZNRF3, ZPLD1, ZSCAN32, ZSCAN5B, ZSCAN5C, ZSCAN9, ZSWIM4, ZSWIM8, ZYG11B, ZZEF1
